Paper: PMC12634840
Source: Rummagene, which extracts columns of genes from supplementary tables. Genes are given as human symbols even where the study used another organism, and not in the table's order.

Column: main.nxml-Table_1-Gene
Genes (21): ADNP RPL10 SHANK2 RELN CNTNAP2 CACNA1C NRXN1 ARID1B PTCHD1 MECP2 PTEN SHANK3 SCN2A FMR1 CHD8 GRIN2B NLGN4X SYNGAP1 FOXP1 DYRK1A FOXP2
